Paper: PMC7828641
Source: Rummagene, which extracts columns of genes from supplementary tables. Genes are given as human symbols even where the study used another organism, and not in the table's order.

Column: ijms-22-00753.nxml--Genes
Caption: normalization with the housekeeping gene GAPDH. Primer sequences used in QPCR are presented in **Table 2**  Real-time PCR (QPCR) primers for various genes used in this studyForward Sequence (5′–3′)NFkBE2F1STAT3RUNX2SnailTWIST1SOX2Cyclin D1FZD1GINS1MMP9Lgr5OCT4c-MycEpCAMALDH1NanogZEB1CD44v6
Genes (12): ALDH1A1, E2F1, FZD1, GINS1, MMP9, MYC, POU5F1, RUNX2, SOX2, STAT3, TWIST1, ZEB1
